Paper: PMC10659435
Gene lists read by software from the paper's tables and supplementary files (Rummagene). Names were converted to human gene symbols, whatever the organism studied; row order is not kept.

Column: media-1.xlsx-Sheet1-Subunits_of_eIF3_and_proteins_pulled_down_by_anti-EIF3B_IP_from_undifferentiated_NPCs
Caption: assessed the success of eIF3 immunoprecipitation by western blotting (Figure 1E) and mass spectrometry (**Table S1**)
Genes (16): CPSF6 EIF3A EIF3B EIF3C EIF3D EIF3E EIF3F EIF3G EIF3H EIF3I EIF3J EIF3K EIF3L EIF3M PABPC1 PABPC4
